Paper: PMC10098311
Source: Rummagene, which extracts columns of genes from supplementary tables. Genes are given as human symbols even where the study used another organism, and not in the table's order.

Column: fphys-14-1083808.nxml--Unnamed_0
Genes (5): CCL2, CXCL10, EGF, FGF2, VEGFA
